Source: Rummagene, which extracts columns of genes from supplementary tables. Genes are given as human symbols even where the study used another organism, and not in the table's order.

Genes (7): MARCHF6 RAI1 RAPGEF2 SAMD12 STARD7 TNRC6A YEATS2
Column: EPI-66-4107.nxml-TABLE_1-Gene

Paper: PMC12661276
